Paper: PMC11894076 (part 3 of 3)
Gene lists read by software from the paper's tables and supplementary files (Rummagene). Names were converted to human gene symbols, whatever the organism studied; row order is not kept.

Column: 41467_2025_57668_MOESM4_ESM.xlsx-Supplimentary_Fig_2D-PLWH_Mtb_vs_PLWH
Genes (875): ABCA1, ABCC1, ABCG2, ABI3, ABL2, ACAP1, ACP5, ACSL1, ACSL3, ACSL4, ACSL5, ACTB, ACTN1, ACYP2, ADAM17, ADM, ADORA2B, ADRM1, AFF4, AGFG1, AGO2, AGPAT4, AGR2, AIFM2, AKAP12, AKAP13, AKIRIN2, AKR1C2, AKR1C3, ALCAM, ALDH3A1, ALOX5, ALOX5AP, ANAPC16, ANKLE2, ANKRD44, ANO5, ANP32B, ANPEP, ANXA1, ANXA5, ANXA6, APEX1, APOC2, AQP9, AREG, ARF4, ARFGAP3, ARHGAP15, ARHGAP18, ARHGDIB, ARHGEF2, ARID5B, ARIH1, ARL6IP1, ARL6IP5, ARL8B, ARPC1B, ARPC5, ASAP1, ASH1L, ASPH, ATF3, ATM, ATP10A, ATP13A3, ATP1A1, ATP1B3, ATP2B1, ATP5F1D, ATP5IF1, ATP5MC2, ATP5MG, ATP6V1H, B3GNT5, B4GALT1, B4GALT5, BACH1, BAG3, BASP1, BAZ1A, BCAR3, BCL2A1, BHLHE41, BID, BPIFB1, BRD2, BTG1, BTG3, BZW1, C12orf57, C1orf162, C5AR1, CA2, CALM2, CAMK2D, CARD16, CBLB, CCDC85B, CCDC88A, CCL17, CCL18, CCL2, CCL20, CCL22, CCL24, CCL3, CCL3L1, CCL4, CCL4L2, CCL5, CCND3, CCNI, CCNL1, CCR7, CCRL2, CD109, CD2, CD274, CD276, CD36, CD37, CD3D, CD3E, CD3G, CD44, CD48, CD55, CD58, CD82, CD83, CD86, CDC42SE2, CDK14, CDKN1A, CDV3, CELF2, CERT1, CES1, CFLAR, CHCHD10, CHD2, CHMP1B, CHMP4B, CHST11, CHST7, CIAO2A, CISH, CITED2, CKLF, CKS2, CLCF1, CNKSR3, CNN2, COLEC12, COMMD6, COP1, CORO1A, CORO1B, COTL1, COX7A2L, COX7C, COXFA4L3, CPEB4, CPNE8, CRADD, CREB5, CREM, CRTAP, CSF1, CSF2, CSRNP1, CSTA, CSTB, CTNNB1, CTSC, CTSD, CTSL, CTSW, CXCL1, CXCL10, CXCL2, CXCL3, CXCL5, CXCL8, CYBB, CYCS, CYTH1, DAPK1, DBNDD2, DDIT4, DDX21, DDX3Y, DDX5, DDX60L, DEFB1, DENND5A, DHRS9, DIAPH2, DISP1, DNAJA1, DNAJA4, DNAJB1, DNAJB6, DNAJC3, DNAJC6, DNMT1, DNTTIP2, DOCK4, DOCK7, DOCK8, DOK2, DOT1L, DPYD, DPYSL3, DRAM1, DSE, DST, DUSP1, DUSP2, DUSP4, DUSP5, DUSP6, DUT, DYM, DYNLT1, EAF1, EDN1, EEF1A1, EEF1B2, EEF1D, EEF1G, EEF2, EFHD2, EGR1, EHD1, EIF3E, EIF3F, EIF3H, EIF3K, EIF3L, EIF4A1, EIF4A3, EIF4B, EIF4E, EIF4G2, EIF5, EIF5A, ELL2, ELOC, ELOVL7, EMP1, EMP3, ENO1, EPB41L1, EPB41L3, EREG, ERP29, ERRFI1, ESYT1, ETF1, ETS2, EVI2B, EVL, EZR, FABP3, FABP4, FABP5, FAM107B, FBP1, FBXO11, FCGR2B, FCN1, FDFT1, FEM1C, FER, FFAR4, FLI1, FLNB, FLT1, FLT3LG, FMNL2, FNDC3B, FNIP1, FNIP2, FOS, FOSB, FOSL1, FOSL2, FOXN3, FOXO3, FYB1, G0S2, GABARAP, GADD45A, GADD45B, GADD45G, GATAD2A, GBE1, GBP2, GCA, GCLM, GEM, GFOD1, GIMAP4, GLA, GLIS3, GLRX, GLUL, GMFG, GNA12, GNA13, GPAT3, GPC4, GPCPD1, GPR183, GPSM3, GRPEL1, GSTA1, GSTK1, GZMA, GZMB, H1-10, H1-4, H4C3, HAVCR2, HBB, HBEGF, HCST, HIF1A, HIGD2A, HIPK2, HIVEP1, HIVEP2, HLA-DMB, HLA-DQA2, HLA-DQB1, HLA-DRB5, HMGA1, HMGN2, HMGN3, HMOX1, HNMT, HNRNPC, HOPX, HSP90AA1, HSP90AB1, HSPA1A, HSPA1B, HSPA5, HSPA6, HSPD1, HSPH1, ICAM1, IER3, IFITM1, IFNG, IFNGR2, IGBP1, IGSF6, IKZF1, IL1A, IL1B, IL1RN, IL2, IL32, IL6, IL6R, IL6ST, IL7R, INF2, INHBA, INSIG1, IRAK2, IRF1, IRF8, ISCU, ITGA5, ITGAV, ITGAX, ITGB2, ITGB8, ITM2B, ITPR1, JAML, JARID2, JMJD1C, JUN, JUNB, KCTD5, KDM6B, KIF1B, KLF6, KLHL29, KMO, KPNA4, KRT19, KYNU, LAMTOR1, LAT2, LDHB, LHFPL2, LIME1, LIPA, LMNA, LONRF3, LPAR1, LPXN, LRP12, LRRC59, LRRFIP2, LSM6, LST1, LTA4H, LTB, LY86, LYN, LYST, MACC1, MAFB, MAFF, MAFG, MAML2, MAP1LC3B, MAP2K3, MAP3K8, MAP4K3, MAP4K4, MAP7D1, MAPK13, MAPK6, MAPKAPK2, MARCHF1, MARCKS, MCEMP1, MCL1, ME3, MECP2, MED13, MED27, METRNL, MFHAS1, MFSD12, MFSD2A, MGAT5, MGLL, MGST1, MINK1, MIS18BP1, MITF, MMP19, MNDA, MPP1, MRAS, MRC1, MREG, MRPS21, MRPS34, MSC, MSMB, MSR1, MT-CO3, MT-ND4L, MT1A, MT1E, MT1F, MT1G, MT1H, MT1M, MT1X, MT2A, MUC5AC, MYD88, MYL12A, MYO1E, MYO1F, MYO9B, NAA50, NABP1, NACA, NAMPT, NCF1, NCF2, NCF4, NCOR2, NDUFC1, NEU1, NFAT5, NFE2L2, NFKB1, NFKB2, NFKBIA, NFKBIB, NFKBID, NFKBIZ, NINJ1, NKG7, NMB, NOP53, NPC1, NPLOC4, NQO2, NR1H3, NR3C1, NR4A1, NR4A2, NR4A3, NRIP1, NRP1, NRP2, NUFIP2, NUMB, NUPR1, NUS1, OASL, OGFRL1, OSBPL8, OTUD1, OXA1L, OXSR1, PAG1, PALLD, PALM2AKAP2, PAPSS2, PAQR5, PARVG, PCED1B, PDE4DIP, PDE8A, PDLIM5, PEA15, PEAK1, PELI1, PGLS, PHACTR1, PHLDA1, PHLDA2, PI4KB, PICALM, PID1, PIK3R5, PIM1, PIM3, PITPNA, PKM, PLAUR, PLEK, PLEKHM1, PLEKHM2, PLEKHM3, PLIN2, PLK3, PLPP3, PLXDC2, PMP22, PNP, PNPLA6, PNPLA8, PNRC1, PNRC2, POLR3GL, POM121, PPDPF, PPIF, PPP1R10, PPP1R15A, PPP1R15B, PPP2R3A, PRAM1, PRKAG2, PSD3, PSMB8, PSMB9, PSMD11, PSMD12, PSME4, PTAFR, PTGS2, PTPN12, PTPN6, PTPRE, PTPRJ, PTPRM, PYCARD, PYURF, RAB10, RAB1A, RAB20, RAB31, RAB7A, RAB7B, RAB8B, RABGEF1, RAC2, RACK1, RALA, RAPGEF1, RAPGEF2, RASAL2, RASGEF1B, RBM39, RBM47, RBM8A, RBPJ, RCAN1, RCSD1, REL, RELB, RESF1, RETREG1, RGCC, RGS1, RGS10, RGS19, RHEB, RHOF, RIOK3, RIPK2, RIT1, RND3, RNF144B, RNF19A, RNF213, RPL10, RPL10A, RPL11, RPL12, RPL13, RPL13A, RPL14, RPL15, RPL17, RPL18, RPL19, RPL21, RPL22, RPL23, RPL23A, RPL24, RPL26, RPL27A, RPL28, RPL29, RPL3, RPL30, RPL31, RPL32, RPL34, RPL35, RPL35A, RPL36, RPL36A, RPL37, RPL38, RPL39, RPL4, RPL5, RPL6, RPL7, RPL7A, RPL8, RPL9, RPLP2, RPS11, RPS12, RPS13, RPS14, RPS15A, RPS18, RPS19, RPS2, RPS23, RPS24, RPS25, RPS26, RPS27, RPS27A, RPS27L, RPS29, RPS3, RPS3A, RPS4X, RPS4Y1, RPS5, RPS6, RPS7, RPS8, RPSA, RREB1, RSRC2, RUFY3, RUNX1, SAMHD1, SASH3, SAT1, SCGB1A1, SCGB3A1, SCIMP, SDC2, SDC4, SDCBP, SDCCAG8, SELENOH, SELPLG, SEMA3C, SEPTIN9, SERPINB2, SERPINB9, SERPINE1, SERTAD1, SERTAD2, SFPQ, SGK1, SGMS2, SH2B3, SH3BGRL, SH3BP5, SIK2, SIK3, SIPA1L1, SIPA1L2, SKAP1, SLC11A1, SLC16A10, SLC16A6, SLC25A13, SLC25A6, SLC2A6, SLC30A1, SLC39A10, SLC39A8, SLC3A2, SLC43A2, SLC43A3, SLC6A6, SLC7A11, SLC7A7, SLC8B1, SLC9A7, SLCO2B1, SLCO3A1, SLPI, SMARCA2, SMCO4, SMOX, SMS, SNN, SNTB1, SNX2, SNX8, SNX9, SOAT1, SOCS3, SOD2, SORT1, SPAG9, SPHK1, SPN, SPOCD1, SPP1, SPRED2, SPSB1, SQSTM1, SRGN, SRSF2, SRXN1, ST3GAL1, STAC, STK10, STRN3, STX11, STX4, SUMO2, SYK, TBC1D10C, TBC1D5, TBC1D8, TBXAS1, TCEAL9, TDP2, TEX14, TFF3, TFPI, TGFB1, TGFBR1, TGFBR2, TGM2, THBD, TIMP1, TKT, TLE1, TLNRD1, TLR2, TM4SF19, TMA7, TMED5, TMEM163, TMEM219, TMEM258, TMEM38B, TMSB4X, TNF, TNFAIP3, TNFAIP6, TNFRSF12A, TNFSF12, TNFSF14, TNFSF9, TNIK, TNIP1, TNIP3, TNS3, TOM1, TOMM7, TOP1, TP53BP2, TPM4, TPRG1, TRAF1, TRAF3, TRAF3IP3, TRAPPC1, TRIB1, TRIM22, TRIM25, TRIO, TRPS1, TSC22D1, TSC22D2, TTC39B, TUBA1C, TUBB2A, TUBB4B, TUBB6, TXN, TXNIP, TXNRD1, UAP1, UBAP1, UBASH3B, UBB, UBC, UBE2K, UBE2R2, UBE2S, UBTD2, UGCG, UPP1, UQCR10, UQCRB, USP12, VAC14, VAMP8, VCP, VPS53, VSIG4, WAS, WFDC2, WTAP, YPEL3, YWHAH, YWHAQ, ZBTB20, ZBTB43, ZBTB7C, ZC3H12A, ZEB2, ZFAND2A, ZFAND3, ZFP36, ZFYVE16, ZHX2, ZMIZ1, ZNF267, ZSWIM6

Column: 41467_2025_57668_MOESM4_ESM.xlsx-Supplimentary_Fig_2D-PLWH_vs_HC
Genes (370): ABHD17A, ABHD2, ABRACL, ACP5, ACTN4, ADARB2, ADGRE5, ADK, AFF3, AKAP13, ALCAM, ALDH2, ALDH3A1, ALOX5AP, ANKH, ANPEP, ANTXR2, ANXA1, APEX1, APOBEC3C, APOC1, APOC2, APOE, AQP3, ARHGAP15, ARHGAP18, ARHGAP24, ARL15, ARL4A, ASAP1, ATP8B4, AUP1, B2M, BEST1, BPIFB1, BRK1, BST2, BTG2, C1QA, C1QB, C1QC, C3, C3AR1, C5AR1, CAMK1, CAPG, CARD9, CAT, CCL17, CCL18, CCL24, CCL4L2, CCL5, CCR2, CD163, CD1B, CD1E, CD52, CD68, CD8A, CD9, CDKN1A, CEBPD, CFD, CHCHD10, CHIT1, CHST11, CIAO2A, CIB1, CITED2, CKLF, CLEC2B, CLEC2D, CLEC4E, CLEC5A, COLEC12, COMMD6, COX5A, COXFA4L3, CRIP1, CRIP2, CST3, CST6, CTSD, CTSL, CTSS, CTSW, CXCL16, CYBB, CYP1B1, CYRIB, CYSTM1, CYTL1, DAB2, DCXR, DEFB1, DHRS4L2, DNAJA1, DOCK3, DOCK8, DPYD, DUSP1, DUSP6, ECM1, EEF1A1, EEF1B2, EEF2, EMP3, EOLA2, ERLEC1, EZR, FABP3, FABP4, FBP1, FCER1G, FCGR2B, FCHSD2, FCN1, FGL2, FGR, FKBP5, FN1, FOLR3, FOS, FTH1, FTL, FUT8, FXYD5, GCHFR, GLDN, GLRX, GLUD1, GLUL, GNLY, GPD1, GRN, GSN, GSTP1, GTF2H5, GZMA, GZMM, H1-10, HBB, HCST, HDAC9, HLA-A, HLA-B, HLA-C, HLA-DPB1, HLA-DQA1, HLA-DQA2, HLA-DRA, HLA-DRB5, HLA-E, HMGB2, HMGN3, HMOX1, HNRNPK, HOPX, HP, HSPA1A, IFI30, IFNG, IGFBP2, IGSF6, IKZF3, IL7R, ITGA1, ITM2B, JARID2, JUN, JUP, KCNMA1, KLF2, KLF6, KLRB1, KLRC1, KLRD1, KLRK1, KRT19, KRT78, LAIR1, LAMP1, LAP3, LCN2, LGALS1, LGALS2, LGALS3, LIMD2, LINGO1, LIPA, LMNA, LPL, LPP, LRMDA, LRPAP1, LRRFIP1, LRRN3, LSAMP, LSP1, LTA4H, LTB, LY86, LYPD2, LYZ, MAL, MARCO, MATK, MCEMP1, MCL1, MDK, MGST3, MRC1, MRPS15, MS4A7, MSMB, MSR1, MT-ATP6, MT-ATP8, MT-CO1, MT-CO2, MT-CO3, MT-CYB, MT-ND1, MT-ND2, MT-ND3, MT-ND4, MT-ND4L, MT-ND5, MT-ND6, MT1E, MT1G, MT2A, MUC21, MUC5B, MX1, MYADM, MYO1E, MZT2A, NAA20, NCCRP1, NCF2, NCOA4, NCR3, NDUFB8, NKG7, NQO1, NRP1, NUCB1, OASL, OLR1, PAGR1, PAK2, PALLD, PAXX, PDE3B, PDE4B, PDE4D, PDLIM1, PIM1, PLAAT3, PLBD1, PLXDC2, PNRC1, POP5, PPDPF, PPT1, PRSS27, PSAP, PSMB10, PTPN12, PTPRCAP, PTPRE, QSOX1, RAB27A, RAB31, RAP1A, RBMX, RBPJ, RETN, RGCC, RHOB, RMDN3, RNASE1, RNASE6, RPL12, RPL18, RPL36, RPL36A, RPLP0, RPS12, RPS26, RPS6, RPS9, RTRAF, S100A4, S100A8, S100A9, SAT1, SCD, SCGB1A1, SCGB3A1, SELENOK, SELPLG, SEPHS2, SERPINA1, SERPING1, SFMBT2, SGMS2, SH3BP1, SLC1A5, SLC25A6, SLC2A3, SLC7A5, SLC8A1, SLURP2, SMAP2, SNRPC, SORT1, SPI1, SPP1, SPRED1, SPRR2A, SPRR3, SRGN, SRP9, SRSF2, SSBP3, SSR3, ST13, STAC, STMN1, SUB1, SYTL1, TAGLN2, TBC1D10C, TBCB, TBCD, TCEA1, TFF3, TFRC, TGFBR1, THBS1, TIMP1, TMED9, TMEM176A, TMEM176B, TMEM35B, TMEM50A, TMEM70, TMPRSS11B, TNFSF8, TPRG1, TREM1, TREM2, TRPC6, TRPM2, TSPO, TUBA1C, TUBA4A, TXN, TXNIP, TYROBP, UBD, UBE2W, USP15, VCAN, VIM, XRCC5, ZNF683

Column: 41467_2025_57668_MOESM4_ESM.xlsx-Supplimentary_Fig_2D-PLWH_Mtb_vs_HC_Mtb
Genes (884): ABCA1, ABCG1, ABL2, ABTB2, ACOD1, ACP5, ACSL1, ACSL4, ACTB, ACTN1, ACYP2, ADAR, ADM, AHNAK, AHR, AIF1, AKAP12, AKNA, AKR1C2, AKT3, ALAS1, ALCAM, ALDH2, ALOX5, ALOX5AP, ANK3, ANPEP, ANXA1, ANXA5, AP2M1, AP2S1, APBB1IP, APLP2, APOC1, APOC2, APOE, APP, AQP3, AQP9, ARC, AREG, ARHGAP10, ARHGAP18, ARHGAP30, ARHGDIB, ARL15, ARL8B, ARRDC4, ASAH1, ASAP1, ASPH, ATF3, ATF4, ATP13A3, ATP2B1, ATP2B4, ATP5F1E, ATP5MJ, ATP6V0B, ATP6V1F, ATP8A1, ATP8B4, ATP9B, B2M, B3GNT5, B4GALT5, BAG1, BAG3, BASP1, BATF, BCL2, BCL2A1, BEST1, BID, BLZF1, BPIFB1, BRD2, BRI3, BST2, BTG1, BTG2, BTN3A2, C12orf75, C1QA, C1QB, C1QC, C1orf162, C5AR1, CA2, CALHM6, CAMK2D, CAPG, CBLB, CCDC200, CCDC88A, CCL18, CCL2, CCL20, CCL22, CCL24, CCL3, CCL3L1, CCL4, CCL4L2, CCL5, CCND3, CCR6, CCR7, CCRL2, CD14, CD2, CD36, CD3E, CD40LG, CD44, CD52, CD53, CD55, CD63, CD68, CD7, CD74, CD83, CD86, CD9, CD99, CDC42SE2, CDK14, CDK2AP2, CDKN1A, CDV3, CEBPB, CES1, CFD, CHIT1, CHST11, CHST12, CIITA, CISH, CITED2, CKLF, CLCF1, CLEC2B, CLEC2D, CLEC5A, CLEC7A, CLIC4, CLNS1A, CLU, CMIP, CMPK2, CNKSR3, CNOT6L, CNP, COMMD6, CORO1C, COX5A, COX6B1, COXFA4L3, CPVL, CREB5, CREG1, CSF1, CSF2, CSF2RA, CST3, CST7, CSTB, CTLA4, CTNNB1, CTSB, CTSC, CTSD, CTSH, CTSL, CTSS, CTSW, CTSZ, CXCL1, CXCL10, CXCL16, CXCL2, CXCL3, CXCL5, CXCL8, CXCR4, CXCR6, CYBB, CYCS, CYP1B1, CYP27A1, CYTIP, DAB2, DAPK1, DAZAP2, DDIT4, DDX3Y, DDX5, DDX60, DDX60L, DENND5A, DIAPH2, DMXL2, DNAJA1, DNAJA4, DNAJB1, DNAJC3, DNASE1L3, DOCK2, DOCK3, DOCK4, DOT1L, DPP7, DRAM1, DRAP1, DST, DTX3L, DUSP1, DUSP2, DUSP4, DUSP5, DUSP6, DYNLT1, EDN1, EFHD2, EGR1, EGR2, EHD1, EIF1, EIF1B, EIF2AK2, EIF4A3, EIF4E, ELF1, ELOVL7, EMB, EMP1, ENG, EPB41L3, EPSTI1, EREG, ERO1B, ETS2, ETV6, ETV7, EVI2A, EVI2B, EVI5, EZR, F3, FABP3, FABP4, FABP5, FAU, FBP1, FCER1G, FCGR2A, FCGR3A, FCGRT, FCN1, FGR, FKBP5, FMNL2, FN1, FNDC3B, FNIP2, FOS, FOSB, FOXO3, FTH1, FTL, FYB1, FYN, G0S2, GABARAP, GADD45A, GADD45B, GBP1, GBP2, GBP4, GDI2, GIMAP1, GIMAP4, GIMAP5, GIMAP7, GLA, GLIPR1, GLIPR2, GM2A, GMFG, GNAI2, GNLY, GPAT3, GPCPD1, GPNMB, GPR132, GPX4, GRAMD1A, GRINA, GRN, GSN, GSTK1, GSTM1, GSTO1, GZMA, GZMB, GZMM, H1-10, H2AZ1, H3-3B, HAVCR2, HBB, HBEGF, HCAR2, HCAR3, HCK, HELB, HELZ2, HERC5, HERC6, HERPUD1, HIGD2A, HIPK2, HIVEP2, HLA-A, HLA-B, HLA-C, HLA-DMA, HLA-DPA1, HLA-DPB1, HLA-DQA1, HLA-DQA2, HLA-DQB1, HLA-DRA, HLA-DRB1, HLA-DRB5, HMGA1, HMGB1, HMGCS1, HMGN2, HMOX1, HNRNPC, HP, HSH2D, HSP90AA1, HSPA1A, HSPA1B, HSPA8, HSPB1, ICAM1, ICAM3, ID2, IDI1, IDO1, IDO2, IER2, IER3, IER5, IFI16, IFI27, IFI30, IFI35, IFI44, IFI44L, IFI6, IFIH1, IFIT1, IFIT2, IFIT3, IFIT5, IFITM1, IFITM2, IFNG, IFNGR2, IGF2R, IGFBP2, IGSF6, IL10RA, IL1A, IL1B, IL1RN, IL2, IL21, IL23A, IL2RA, IL2RG, IL32, IL3RA, IL4I1, IL6, IL7R, IMPDH2, INHBA, INPP5F, INSIG1, IQGAP2, IRAK2, IRAK3, IRF7, IRF9, ISG15, ISG20, ITGAE, ITGAX, ITGB8, ITK, ITM2A, JARID2, JUN, JUNB, KCNAB2, KCTD12, KDM6B, KIF1B, KLF6, KLHL21, KLRC1, KLRD1, KLRK1, KMO, KYNU, LACTB, LAIR1, LAP3, LAPTM5, LDHA, LDLR, LEPROTL1, LGALS3, LGALS3BP, LHFPL2, LILRB4, LINGO1, LIPA, LMNA, LOC102724594, LPL, LPP, LRMDA, LRP1, LSAMP, LSP1, LST1, LTA, LTA4H, LTB, LY6E, LY86, LYN, LYZ, MAFB, MAFF, MAP1LC3B, MAP2K3, MAP3K2, MARCKS, MARCO, MBNL1, MCEMP1, MCL1, MCTP1, MDFIC, MFSD2A, MGAT5, MGLL, MGST1, MIF, MITF, MME, MMP19, MPP1, MRC1, MRPL4, MRPS6, MS4A7, MSC, MSMB, MSN, MSR1, MT-ATP8, MT-CO1, MT-CO2, MT-CYB, MT-ND3, MT-ND4L, MT-ND6, MT1A, MT1E, MT1F, MT1G, MT1H, MT1M, MT1X, MT2A, MVD, MX1, MX2, MXRA7, MYADM, MYL12A, MYO1E, MYOF, N4BP1, NAMPT, NAPA, NCEH1, NCF2, NDUFA1, NFE2L2, NFKB1, NFKBIA, NFKBIB, NFKBID, NFKBIZ, NICOL1, NINJ1, NMI, NOP58, NPC2, NR1H3, NR3C1, NR4A1, NR4A3, NRIP1, NRP1, NRP2, NSA2, NT5C3A, NUB1, NUMB, OAS1, OAS2, OAS3, OASL, OGFR, OGFRL1, OLR1, OSBPL8, OTUD1, PALLD, PARD6G, PARP10, PARP12, PARP14, PARP8, PARP9, PAXX, PBX4, PDCD1, PDCL3, PDE3B, PDE4DIP, PDLIM5, PDXK, PEA15, PELI1, PGD, PGK1, PHACTR1, PHF11, PHLDA1, PHLDA2, PI4K2B, PID1, PIK3R5, PILRA, PIM3, PITPNC1, PKIA, PLA2G7, PLAAT3, PLAAT4, PLAUR, PLBD1, PLD3, PLEK, PLIN2, PLK3, PLP2, PLSCR1, PLXDC2, PMAIP1, PML, PNP, PNPT1, PNRC1, PNRC2, PPARG, PPDPF, PPIA, PPIF, PPM1K, PPP1R10, PPP1R14B, PPP1R15A, PPP1R16B, PPP2R5C, PRF1, PRKCQ, PSAP, PSD3, PSMB8, PSMB9, PSMC3, PSME1, PSME2, PSME4, PSMG2, PTGER4, PTGS2, PTMA, PTPN12, PTPN6, PTPRC, PTPRE, PTPRJ, PTPRM, PTX3, R3HDM4, RAB11FIP1, RAB20, RAB31, RAB7A, RABAC1, RABGEF1, RAC2, RACK1, RAPGEF1, RAPGEF2, RASAL2, RASGEF1B, RBM38, RBM47, RBP4, RCAN1, REL, RETN, RHOB, RIGI, RIPK1, RIT1, RNASE1, RND3, RNF130, RNF144B, RNF213, RORC, RPL10A, RPL11, RPL12, RPL13, RPL18A, RPL19, RPL22, RPL23A, RPL24, RPL26, RPL27, RPL27A, RPL28, RPL29, RPL3, RPL30, RPL31, RPL32, RPL34, RPL35, RPL35A, RPL36, RPL36A, RPL37, RPL37A, RPL39, RPL41, RPL8, RPLP1, RPLP2, RPS12, RPS14, RPS15, RPS15A, RPS16, RPS17, RPS18, RPS19, RPS21, RPS23, RPS24, RPS25, RPS26, RPS27, RPS28, RPS29, RPS3, RPS4X, RPS4Y1, RPS5, RPS6, RPS7, RPS8, RPS9, RRAD, RREB1, RSAD2, RTN4, RTP4, RUNX1, S100A13, S100A6, S100A8, S100A9, S1PR4, SAMD3, SAMD9, SAMD9L, SAMHD1, SARAF, SAT1, SCD, SCGB1A1, SCGB3A1, SDC2, SDC4, SDCBP, SEMA3C, SEPTIN9, SERPINA1, SERPINB2, SERPING1, SERTAD1, SFMBT2, SGK1, SGMS2, SH3BGRL3, SH3BP5, SHFL, SHISA5, SIK2, SIRPA, SLA, SLA2, SLC11A1, SLC16A10, SLC16A3, SLC25A37, SLC27A2, SLC43A2, SLC43A3, SLC7A11, SLC8A1, SLCO3A1, SLFN5, SLPI, SMAP2, SMCHD1, SMOX, SMS, SNTB1, SNX10, SNX9, SOCS3, SOD2, SP100, SP110, SP140, SPAG9, SPATS2L, SPHK1, SPI1, SPIDR, SPINK1, SPOCD1, SPP1, SPSB3, SQSTM1, SRGN, SRRT, SRSF2, SRSF7, SRXN1, STAT1, STAT4, STK4, STOM, STX11, SVIL, SYNE2, SYTL2, SYTL3, TAP1, TBC1D8, TBCD, TECR, TEX14, TFEC, TFF3, TFRC, TGFB1, TGFBI, THBD, TIMP1, TIMP2, TJP2, TM4SF19, TMEM14B, TMEM59, TMSB10, TNF, TNFAIP2, TNFAIP3, TNFAIP6, TNFAIP8, TNFRSF9, TNFSF14, TNFSF9, TNIP1, TNIP3, TNS3, TPM4, TPP1, TPRG1, TRAF1, TRANK1, TRAPPC2L, TREM1, TREM2, TRIM21, TRIM22, TRIO, TRIQK, TRPS1, TSC22D3, TSPAN2, TUBA1C, TUBA4A, TUBB4B, TXN, TXNRD1, TYROBP, UAP1, UBASH3B, UBB, UBC, UBE2D1, UBE2E2, UBE2L6, UBE2S, UBTD2, UBXN1, UCP2, UQCR11, UQCRH, USP12, USP18, UTRN, VCAN, VIM, VMO1, VPS53, VSIG4, VSIR, WARS1, WTAP, XAF1, XCL1, XCL2, XRCC6, YBX3, YPEL3, YWHAB, ZBP1, ZBTB43, ZBTB7C, ZC3H12A, ZC3H12D, ZC3HAV1, ZEB2, ZFP36, ZFP36L1, ZFP36L2, ZFX, ZFYVE16, ZMIZ1, ZNFX1

Column: 41467_2025_57668_MOESM4_ESM.xlsx-Supplimentary_Fig_3A-The_seurat_data_to_generate_the_UMAP_have_been_uploaded_to_the_Github_page_https_github_com_prashantbajpai_Human_BAL_10x_analysis
Genes (31): CCL3, CCL4, CCL5, CCR7, CD3D, CD4, CD69, CD8A, CD8B, CTLA4, CXCR3, FOXP3, GNLY, GZMB, GZMK, HLA-DRA, IFNG, IL21, IL23R, ITGA1, ITGAE, KLRB1, MKI67, NKG7, PMCH, PRF1, RORC, SELL, TCF7, TIGIT, TNFRSF4
